Paper: PMC9877303
Source: Rummagene, which extracts columns of genes from supplementary tables. Genes are given as human symbols even where the study used another organism, and not in the table's order.

Column: Table4.XLSX-Sheet1-Unnamed_1
Caption: Click here for additional data file
Genes (319): EMB, PLA2G15, AMPD3, SAT1, HCST, S100A4, ALDH3B1, CAPG, FMNL1, TMC8, TREM1, TRPM2, IL18, GM2A, KCNQ1, STX11, CLEC7A, CCL7, GPR160, PLEK, FPR2, MS4A4A, MPP1, CD40, STXBP2, FAM20A, FTL, MGAT1, CD163, CCL18, ACP3, RNASET2, AIF1, TNFRSF1B, VAMP8, GPR65, SLC66A3, SLAMF8, LILRB1, IFI30, FERMT3, MYO1G, PLAU, BCL2A1, ARHGAP30, ADGRE2, BATF, GPNMB, KCNK6, SNX20, FPR3, CD84, CD53, RNF144B, CMTM7, SIGLEC10, HTR7, IER3, C5AR2, TNFSF13, SLA, PTPN22, CSTA, FCGR2B, VENTX, PTPN7, SPP1, CD300A, IL10RA, SIGLEC7, CD300C, TBXAS1, CCR5, ADAP2, LILRA6, LAPTM5, PLCG2, MAFB, HEXB, CTSD, SPINT1, TMEM106A, MAP3K8, GPR84, TNFAIP8, HCLS1, MAN1A1, CSF2RB, CREG1, HEXA, MAPK13, NLRC4, SQOR, RNASE2, VDR, CD14, ADAM8, DENND2D, IL10, MARCO, LSP1, DAB2, THEMIS2, CXCL16, SYNGR2, TEC, RHOG, KYNU, CD68, CCL2, PTAFR, TYROBP, TGFBI, CCR1, RNASE6, HCK, SLC16A3, OSCAR, GNGT2, LRRC25, HAMP, TMEM150B, RPS6KA1, FCGR1A, DOK2, LACTB, LAIR1, CSF1R, CD86, VSIG4, LILRB3, HK3, ARHGDIB, SERPINA1, ALOX5, TMIGD3, NCF2, OSTF1, SLCO2B1, SIGLEC9, CTSZ, MNDA, CATSPER1, SASH3, GPR183, FXYD5, ST14, CYTH4, SUMF1, C1S, DOCK2, WAS, RAB42, PPARG, GPR132, LY86, SIRPB2, SLC17A9, SERPINB1, SRGN, ANXA2, LYN, EVI2B, CYBA, LILRA5, FCGR3A, ACP5, LHFPL2, FGR, SLC37A2, S100A8, CFD, NCF4, ASGR2, RAP2B, TFEC, LGMN, FCGR2A, CD74, PTPRC, ATP8B4, C1QA, PLAUR, VAV1, TGFB1, CEBPB, S100A11, SPI1, TLR8, CTSC, IL1RN, ALOX5AP, FPR1, MS4A7, NOD2, PARVG, SH3BGRL3, TM6SF1, BTK, SLC2A5, ACSL1, PLBD1, DENND1C, RIPK3, GBGT1, GNA15, MS4A6A, MMP19, C5AR1, MFSD1, FLVCR2, RAC2, GMFG, CD37, CYP2S1, CD300LB, CD52, LCP2, CD300E, FUCA1, SAMSN1, LTBR, SCPEP1, SYK, SPINT2, FCAR, ITGB2, NCKAP1L, FCER1G, C16orf54, LY96, PLEK2, C1QB, CASP4, STAB1, GPSM3, NTAN1, TYMP, ARPC1B, TIMP1, NCF1, IL7R, PLB1, TRPV2, C1QC, TNFSF8, PYCARD, LCP1, VNN1, IL4R, C3AR1, GPBAR1, NPC2, MYO1F, PLEKHO2, CTSB, ARL11, MILR1, HLA-DMB, TLR2, THBD, ARHGAP9, RASGRP4, TMEM86A, ARRB2, CMKLR1, PIK3R5, CRYBB1, SCIMP, MCEMP1, CYTIP, CYBB, PIK3AP1, HLA-DMA, ITGAM, CD33, VASP, CD300LF, AQP9, B4GALT1, F13A1, RNASE1, FOLR2, TLR1, MLKL, LILRB2, ST8SIA4, CTSL, CD4, S100A9, PLTP, C1orf162, MSR1, LPXN, DOK3, LYZ, GRN, FBP1, SLC7A7, TNFRSF11A, IL2RA, CCRL2, CD55, CACNA2D4, PTPN6, HLA-DRA, RBM47, CSF3R, CLEC5A, CEACAM21, LILRB4, HAVCR2, TASL, PLXDC2, HMOX1, KCNE3, JAML, SLC11A1, CTSS

Column: Table5.XLSX-Sheet1-Unnamed_1
Caption: Click here for additional data file
Genes (79): TAPBP, CXCL14, HLA-DOA, CCL13, TGFBR1, TNFRSF8, CXCL9, CCL20, CCL18, IL10, HLA-DMA, STING1, CD48, CCR1, VSIR, TGFB1, CCL23, NECTIN2, IL6, CXCR3, CD70, CCL2, HLA-DRA, CCR5, CCL8, CXCL12, HLA-DMB, TNFRSF14, CXCL16, TNFSF9, PDCD1LG2, CXCR2, HAVCR2, CD244, PDCD1, CXCR6, CXCR4, TNFRSF13C, CCL5, CD96, CXCL1, CSF1R, TNFSF13, HLA-F, CD40, TNFRSF18, ENTPD1, HLA-DQB1, LGALS9, CCL26, MICB, XCL2, CD28, HLA-DQA1, B2M, HLA-DRB1, HLA-DPA1, TNFSF13B, TNFSF4, CXCR1, CCR7, ICOSLG, IL10RB, CXCL3, CCL4, CXCL2, CCL7, CXCL13, HLA-DPB1, HLA-E, CXCL8, CXCL5, HLA-B, CD86, TNFSF14, CCL3, CXCL6, IL6R, IL2RA
